Paper: PMC13742927
Gene lists read by software from the paper's tables and supplementary files (Rummagene). Names were converted to human gene symbols, whatever the organism studied; row order is not kept.

Column: pone.0361987.s009.xlsx-Supplementary_Table_S1-Supplementary_Table_S1_Key_transcription_factors_identified_based_on_macrophages_T_cells_and_B_cells
Genes (23): ATF7, E2F1, E2F8, ELF3, ERG, ETS2, ETV7, FOXN3, GATA3, HOXB2, HOXB3, HOXB7, HOXD8, LHX2, MAF, MXD4, NR1H3, POLR3G, RAD21, SNAI1, STAT6, ZBTB7A, ZNF695

Column: pone.0361987.s009.xlsx-Supplementary_Table_S1-Unnamed_1
Genes (36): ARID3A, ATF6, BATF, BCL11A, CHD2, E2F6, E2F8, EBF2, EGR1, ETV7, FOXK1, FOXP3, GABPA, GATA2, GATA6, GRHL1, HOXB4, HOXC9, IRX2, JUN, KLF6, MAFG, MEF2C, MSX2, NR1I2, NR2F2, NR5A2, RCOR1, REST, RFX3, RXRA, RXRB, SOX18, SPIB, TCF7, ZEB1

Column: pone.0361987.s009.xlsx-Supplementary_Table_S1-Unnamed_2
Genes (14): BDP1, BRF1, CEBPZ, ELF1, GTF2F1, HOXB2, IRF7, MAX, NR3C1, NRF1, RELB, SP2, ZBTB33, ZNF84
